Paper: PMC6484273 (part 1 of 2)
Source: Rummagene, which extracts columns of genes from supplementary tables. Genes are given as human symbols even where the study used another organism, and not in the table's order.

Column: jad-68-jad181085-s004.xlsx-Supplementary_Table_4-Unnamed_1
Caption: paper; however, we provide the complete list of significantly DEGs within this profile in **Supplementary Table 4**  Supplementary Table 4  Click here for additional data file
Genes (38): AKAP12 BAALC CA10 CAPNS1 CFL1 CHD7 CIRBP CTNNB1 DUSP1 DYNC1H1 DYNC1I2 EEF2 FOXN3 GPHN HIGD1A KAT6A KBTBD2 MAP4 MAPK9 MTMR3 NARS1 NCS1 NDRG3 NISCH NTRK2 OXR1 RAB6B SCN2A SLC1A4 SLC25A3 SLC38A2 SNCA SNRPA1 TAF10 TNRC6B TRIM8 ZBTB20 ZNF146

Column: jad-68-jad181085-s004.xlsx-Supplementary_Table_4-Unnamed_8
Caption: paper; however, we provide the complete list of significantly DEGs within this profile in **Supplementary Table 4**  Supplementary Table 4  Click here for additional data file
Genes (25): ATP2B2 ATP6V1C1 CIRBP DUSP1 FBXW7 GNAO1 LRPPRC MOBP NEBL NRXN1 NTRK2 NUCKS1 OGA OXR1 PCBP2 PPP6C RAP2A RHOBTB3 RPS27 SDHC SELENOT SLC25A3 SLC38A2 SNCA WTAP

Column: jad-68-jad181085-s004.xlsx-Supplementary_Table_4-Unnamed_15
Caption: paper; however, we provide the complete list of significantly DEGs within this profile in **Supplementary Table 4**  Supplementary Table 4  Click here for additional data file
Genes (708): A2M AARS1 AASDHPPT ABCC5 ABLIM1 ACLY ACP1 ACSL6 ACTR10 ACTR1A ACTR2 ADAM22 ADAM23 ADCY1 ADGRG1 AFF1 AFTPH AGT AK3 AKAP12 AKR1B1 ALDH2 AMER2 AMPH ANKRD40 ANP32B ANTXR1 AP3M2 APEX1 APLP2 APOE APOO ARHGAP23 ARHGAP32 ARHGEF2 ARHGEF3 ARL8B ARPC1A ASNS ATF7IP ATL1 ATP1A1 ATP2A2 ATP2B1 ATP2B2 ATP2B3 ATP5F1A ATP5F1B ATP5F1C ATP5MG ATP6V0B ATP6V0E1 ATP6V1B2 ATP6V1C1 ATP6V1E1 ATP8A2 ATRNL1 ATXN10 ATXN7L3B AZIN1 B3GAT1 B4GALT6 BAALC BABAM1 BCAP31 BCAS1 BCAS2 BCL11A BCL6 BEND6 BLCAP BPNT2 BRI3BP BRK1 BTBD8 C12orf57 C19orf12 C1QBP C1orf115 C1orf198 C3orf70 CABLES1 CABP1 CACNA1E CACYBP CADPS2 CAMK2A CAMK2B CAMTA1 CAPNS1 CASD1 CBLN2 CCT2 CCT4 CCT7 CD200 CD59 CD81 CDC40 CDH18 CDK5 CDO1 CELF4 CEP126 CEP350 CFAP20 CHGA CHN1 CHP1 CHRM3 CLASP2 CLIP1 CLK4 CLOCK CLTC CMPK1 CNKSR2 CNN3 CNTNAP1 COA3 COBL COMT COPS2 COPS4 COPS6 COX6A1 COX8A COXFA4 CPE CPLX1 CRBN CREG2 CRYAB CSRNP3 CSRP1 CST3 CSTPP1 CUL1 CUL3 CUTA CYB5R3 CYBRD1 CYC1 CYRIA CYRIB DAAM2 DCTN3 DDX1 DHX36 DICER1 DLD DMAC1 DMXL2 DNAJB14 DNM1 DNM1L DPP6 DPP8 DPYSL3 DTD1 DTNA DUSP3 DYNC1I1 DYRK1A DZIP3 EEF1A2 EFEMP1 EFHD1 EFR3A EHD3 EI24 EID1 EIF2A EIF2S3 EIF5 ELAVL2 ELAVL4 ELOC EMC4 ENO2 ENOPH1 ENTPD6 EPAS1 EPB41L3 EPHA4 EPRS1 ERBIN ERLEC1 ERP29 ETNPPL EZR FABP7 FAM169A FAM220A FBXO11 FBXO34 FERMT2 FGF1 FGF12 FGF14 FGFR2 FGFR3 FH FIBP FMNL2 FSD1 FSTL1 FTL FUNDC2 FZD3 GAB2 GABARAPL1 GABRA4 GABRB2 GABRB3 GABRG2 GAD1 GALNT17 GET1 GFAP GHITM GLCCI1 GLRX GLS GNB2 GNB5 GOLPH3 GOT1 GOT2 GPATCH8 GPD1L GPI GPRASP1 GPX1 GRAMD2B GRIA1 GRIA2 GRIA3 GRK3 GRSF1 GSTA4 GTF3A GUCY1A1 GUCY1A2 GUCY1B1 HADHA HADHB HAPLN4 HDDC2 HECA HIF1A HIP1R HIPK2 HLF HMBOX1 HMGN2 HOMER1 HSDL2 HSP90AB1 HSPA12A HTR2A HTRA1 HYCC2 IDH3G IFIT1 IFITM2 IFT22 IGFBP5 IL6ST IMMT IMPA1 INA INPP5F IPO5 ITFG1 ITM2C ITPR1 ITPRID2 JAZF1 JMY KALRN KAT2B KAT6A KATNB1 KBTBD2 KCNA1 KCNA2 KCNIP4 KCNJ3 KCNJ4 KCNJ9 KCNMA1 KCNQ5 KIAA0930 KIF3B KIF5A KIF5B KIFAP3 KIFBP KLC2 KLHDC10 KLHL7 KMT2A KPNA6 KSR2 L1CAM LANCL1 LCMT1 LDHA LEMD3 LGALS8 LHX2 LMBRD2 LONRF2 LPAR1 LPIN1 LPP LRIG1 LRPPRC LRRC8A LRRFIP1 LRRTM2 LSM1 LSS LTAP1 LUZP1 MACF1 MADD MAGED1 MAGED2 MAGEE1 MAL MAN2A1 MANBAL MAP3K5 MAP7 MAP7D2 MARK4 MCL1 MDH2 MDM4 MEA1 MED13L MEF2C MEGF10 MEGF8 MEGF9 METTL5 MGAT4A MGST3 MICAL2 MICU1 MICU3 MINK1 MKKS MMADHC MOBP MORF4L1 MOSMO MPHOSPH8 MRAS MRFAP1L1 MRPL3 MRPS21 MSI2 MT1G MT1X MT2A MT3 MTX3 MVB12B MYL12B MYL6B MYLIP MYO5A MYO6 MYT1L NACC2 NAP1L2 NAP1L5 NAV2 NBEA NCALD NCAN NDRG1 NDRG2 NDRG4 NDUFA1 NDUFA12 NDUFA5 NDUFAB1 NDUFB5 NDUFB9 NDUFS3 NDUFV1 NDUFV2 NECAP1 NEFH NEFL NEGR1 NELL2 NFASC NFE2L2 NFIA NFIB NFKBIA NIPA1 NKAIN3 NKTR NME1 NNAT NOTCH2 NPTX2 NR1D2 NR3C1 NRBP2 NRDC NRGN NRXN3 NSF NSG2 NTRK2 NUDT21 OAZ2 OPCML OPHN1 OTUB1 OXCT1 P4HTM PABPC1 PAFAH1B1 PAIP2 PAK3 PAQR6 PCBP1 PCDH7 PCP4 PCSK2 PDE1A PDE2A PDE8B PDK3 PDK4 PDZD2 PEAK1 PEG10 PFKFB3 PFKM PGK1 PGM1 PGM2L1 PGP PHACTR4 PHB2 PIK3CB PIK3R3 PIP4K2B PITPNC1 PKN2 PKP4 PLCB1 PLEKHB2 PLEKHH1 PLK2 PLPP3 PNKD PNMA2 POGZ PON2 PPFIA1 PPM1H PPME1 PPP1CC PPP1R7 PPP1R9A PPP2CB PPP2R1A PPTC7 PRDX3 PRDX5 PREX1 PRICKLE1 PRKACB PRKCE PRKCI PRKCSH PRPS1 PRRC2B PSD2 PSMA1 PSMA7 PSMB3 PSMB5 PSMB6 PSMB7 PSMC1 PSMC2 PSMC5 PSMD10 PSMD12 PSMD4 PSMD6 PTAR1 PTGDS PTPN5 PTPRO RAB14 RAB22A RAB2B RAB3C RAB6A RALBP1 RALYL RASD1 RBFOX1 RBSN RBX1 RCAN2 RCN2 RDX REPS1 RETREG2 RFTN1 RGCC RGMA RGS4 RGS7 RHBDD2 RHOBTB3 RLIM RNF114 RNF145 RNPC3 RORB RPH3A RPL28 RPL29 RPL30 RPRD1A RPS16 RPS18 RRAGA RSL24D1 RTN1 RTN2 RTN3 RTRAF S100B SACS SAR1A SASH1 SATB1 SATB2 SBNO1 SCAMP1 SCAMP5 SCN1B SCN2A SCN8A SCOC SDC4 SEC14L1 SERINC1 SERPINI1 SEZ6L SF1 SH3GL2 SH3GL3 SIPA1L2 SLC12A5 SLC17A7 SLC1A3 SLC25A18 SLC25A23 SLC25A3 SLC25A4 SLC2A13 SLC30A9 SLC35B4 SLC35F1 SLC38A2 SLC39A10 SLC39A9 SLC48A1 SLC4A4 SLC4A8 SLC5A3 SLC6A8 SLC7A14 SLC8A1 SLC9A6 SLIRP SMOX SNAP25 SNAP91 SNRNP25 SNU13 SNX27 SORL1 SPCS3 SPEN SPG11 SRGN SRI SRP68 SRPK2 SRRM2 SSPN SSX2IP ST8SIA3 STAM STEAP2 STK24 STK35 STMN2 STOM STOML1 STOX2 STRAP STX12 STXBP5 SUCLA2 SUPT16H SV2C SYN1 SYN2 SYNPR SYT1 SYT13 TAGLN3 TAPT1 TAX1BP1 TCEA1 TCEA2 TCEAL1 TCEAL7 TEF TERF2IP THY1 THYN1 TIMM8B TIMP3 TLE1 TM2D3 TM9SF2 TM9SF3 TMEM14A TMEM14B TMT1A TNIK TNRC6A TNS1 TOLLIP TP53BP2 TP53INP2 TPD52L1 TRIM8 TRMT112 TSPAN13 TSPYL4 TSPYL5 TTBK2 TTC19 TUBA4A TUBB TUBB2B TUBB3 TXNIP TXNL4A UBE2E2 UBE2K UBE2N UBE2W UCHL1 UFM1 UGP2 UHMK1 UQCR10 UQCRC1 UQCRC2 UQCRFS1 USP11 USP4 VAMP1 VAMP3 VAMP7 VDAC1 VDAC2 VDAC3 VIM VPS35 VPS41 VSNL1 VSTM2A WASF3 WDR7 WDR82 XRCC5 XRCC6 YWHAG ZBTB4 ZDHHC17 ZMAT3 ZNF160 ZNF292 ZNF721 ZSWIM6 ZYG11B

Column: jad-68-jad181085-s002.xlsx-Supplementary_Table-Unnamed_1
Caption: are provided in Table 4, and a complete list of DEGs is provided in **Supplementary Table 2**  Supplementary Table 2  Click here for additional data file
Genes (176): AGO1 AKAP12 APMAP ARF3 ARMCX3 ASXL1 ATP6V0B ATP6V1C1 B4GALT6 BAALC BCL6 BCR C14orf132 CA10 CACNB4 CAPNS1 CBLB CDC42SE1 CDS2 CFL1 CFLAR CHD7 CHFR CHST12 CIRBP CMPK1 CNN3 CNOT6 COLGALT2 COX4I1 CTNNB1 CTSB CYCS CYRIB DCAF8 DCLK1 DDX56 DLD DUSP1 DYNC1H1 DYNC1I2 EEF2 EIF3K ERBB4 ERMP1 FAM110B FAM169A FBXO9 FDFT1 FGFR1 FLRT3 FOXN3 FXR1 GABRA1 GABRD GALNT12 GLYR1 GNB5 GPHN GPLD1 GUK1 HACD2 HIGD1A HMBOX1 IGF1R IK INPP4A INSR IP6K2 ITFG1 KAT6A KBTBD2 KCNC1 KIF3B LARP4B LPCAT4 LRPAP1 LRPPRC MAP4 MAPK9 MBOAT2 MCF2L MED13L MICAL2 MKNK1 MKNK2 MPC2 MPHOSPH8 MREG MRPS10 MSL1 MTCH2 MTMR3 NARS1 NBEA NCBP3 NCS1 NDFIP1 NDRG3 NEBL NEDD4L NISCH NR1D2 NREP NRIP3 NTRK2 NTRK3 OAZ1 OXR1 PCID2 PCNX2 PGK1 PIP4K2A PKIA PLXNA2 POU2F1 PPM1D PPP1CB PRKAR1A PSPC1 RAB6B RHOBTB3 RIMS1 RNASEH1 RPL27 RPP14 RPRD2 SCN2A SEC62 SEZ6L2 SH3GLB2 SLC1A4 SLC20A1 SLC25A3 SLC35E1 SLC38A2 SMAD2 SMAD4 SNCA SNRPA1 SPTBN4 SREBF2 SSBP3 STAT1 SUB1 SUPT16H SUPT20H SV2B TAF10 TARDBP TBL1XR1 TIPRL TJP2 TM9SF3 TMCC1 TMEM230 TNRC6B TOB1 TPD52 TRIM8 TUBGCP4 UBE2J1 UBE2V2 UBTF UFM1 UNC5B VPS35 WAC WSCD2 XPO1 ZBTB20 ZBTB7A ZMYND8 ZNF146 ZNF24 ZNF536

Column: jad-68-jad181085-s002.xlsx-Supplementary_Table-Unnamed_6
Caption: are provided in Table 4, and a complete list of DEGs is provided in **Supplementary Table 2**  Supplementary Table 2  Click here for additional data file
Genes (147): AAK1 ADAM23 ADI1 AGAP1 ANP32E AP1S2 AP5M1 ARHGAP32 ARHGAP5 ARHGEF2 ARID4B ARMC1 ATP2B2 ATP6V1C1 ATP6V1G1 ATP8A2 BCL11A BPTF CCNG2 CCT4 CEP68 CHRM3 CIRBP CSRNP3 CYCS DAAM1 DCAF6 DCLK1 DLD DUSP1 DYNC1LI1 EFHD2 EGR1 EIF4E ENSA EPHA4 ERBIN ESD ETV5 EVL FA2H FARP1 FBXO9 FBXW7 FGFR1 G3BP1 GABRA1 GAREM1 GDE1 GLRB GLYR1 GNAO1 GRIA3 GSK3B HDAC5 HDGFL3 HDLBP HELZ IDI1 ITFG1 KANK1 KAT6A KIAA0930 KIF3B KMT2A LRPPRC LUZP1 MACF1 MAN2A1 MAPK9 MAPT MAST4 MCTS1 MGLL MICAL2 MKNK1 MKNK2 MMP24OS MOBP NAV2 NBEA NDUFS1 NEBL NECAB3 NEDD4L NR1D2 NRXN1 NTM NTRK2 NUCKS1 OGA OPN3 OSBPL8 OXR1 PAPOLA PCBP2 PDIA3 PDP1 PKIA PPM1A PPP2R5E PPP6C PRR11 PSMA5 RAP2A RBM6 RHOBTB3 RLIG1 RNASET2 RPRD1A RPS27 RRAGC RSL24D1 SASH1 SDF4 SDHC SEC61A2 SELENOT SEMA4F SHC3 SKIC8 SLC1A2 SLC25A3 SLC25A46 SLC35E1 SLC38A2 SMAD1 SNCA SORT1 STAT3 STAU2 SYNE1 SYT17 TIPRL TLE1 TMEM14B TNPO1 TOB1 TPGS2 UBQLN2 UQCR10 VPS13A WTAP ZBTB20 ZMYND8 ZNF148 ZNF721

Column: jad-68-jad181085-s002.xlsx-Supplementary_Table-Unnamed_16
Caption: are provided in Table 4, and a complete list of DEGs is provided in **Supplementary Table 2**  Supplementary Table 2  Click here for additional data file
Genes (49): ABCG2 ADORA2B AKAP8 APOLD1 ARHGEF17 BAG3 BCL6 C14orf132 CA4 CEBPB CNDP1 CX3CR1 DDIT4 EEF1E1 FJX1 FOSL2 FOXQ1 HILPDA HSD11B1 HSPB1 IFITM2 IFITM3 ITGA8 ITIH5 ITM2A KCNJ16 KYAT3 MRPL42 MXD1 NT5DC1 PACC1 PDK4 PTPRB RAB12 RASD2 RNASE1 RND3 SLC12A2 SLC25A40 SLC39A10 SLC39A14 SLCO1A2 SST TAC1 TMEM151A TPST1 TYMS UGT8 YBX3

Column: jad-68-jad181085-s003.xlsx-Supplementary_Table_3-Unnamed_1
Caption: brain region. The “AD-specific expression profile” for all four brain regions is provided in **Supplementary Table 3**  Supplementary Table 3  Click here for additional data file
Genes (816): ABCB9 ABI2 ABTB1 ACACB ACADM ACBD3 ACOT7 ACSS1 ACTB ACTR2 ACTR3 ACYP1 ADAM15 ADAM17 ADD3 ADGRG1 ADSS2 AFAP1 AGAP1 AHCYL1 AK4 AKAP11 AKTIP ALDH1A1 ALDH4A1 ALDH5A1 ALDH9A1 AMD1 ANAPC11 ANAPC4 ANK2 ANKRD12 ANKRD36B ANP32B ANTXR1 AP1G2 AP2S1 APLP1 APP APPL2 APTX AQP4 ARF4 ARGLU1 ARHGAP44 ARHGEF10 ARHGEF6 ARID4A ARID4B ARL2 ARL6IP1 ARL8B ARMC10 ARPC1A ARRDC3 ATF4 ATG12 ATL1 ATP1A2 ATP2B1 ATP2C1 ATP5F1B ATP5F1C ATP5PO ATP6V0A1 ATP6V0D1 ATP6V0E1 ATP6V0E2 ATP6V1A ATP6V1B2 ATP6V1F ATP6V1G2 ATRN AUTS2 B3GAT1 BASP1 BAZ2B BBS7 BCL2L2 BCLAF1 BEND6 BEX3 BEX5 BICD2 BIVM BMS1 BNIP3L BPTF BRD9 BRPF1 BRSK1 C1orf198 C1orf216 C2CD5 C5orf15 C6orf62 CACNA1A CACYBP CADM1 CALD1 CALM3 CALML4 CAMK2B CAMK2N1 CAMSAP2 CAP1 CAPRIN2 CARNMT1 CASP2 CBLN1 CBR1 CCNB1IP1 CCND1 CCND2 CCND3 CCNL1 CCT6A CD164 CD44 CD47 CD81 CDC16 CDC42BPA CDC42EP4 CDK5R1 CDKN2AIP CEBPZ CELF2 CERS5 CGGBP1 CGNL1 CHGB CHIC1 CHLSN CHMP2A CHMP5 CHN1 CHN2 CHTOP CIAO1 CIPC CLDND1 CMIP CNDP2 CNOT11 CNOT8 CNRIP1 CNTNAP2 COA3 COMMD1 COP1 COQ8A COX15 COX6B1 CPSF4 CRBN CREG1 CRNKL1 CSNK1E CST3 CSTB CTDSPL CTNNA1 CUTA CWC15 CYB5R3 DAD1 DBT DCAF11 DCAKD DCTN2 DCUN1D5 DDAH1 DDIT4 DDX3X DENND11 DEXI DGUOK DIABLO DLG2 DNAJB14 DNAJB6 DNER DNM1L DOCK10 DPP6 DPYSL3 DST DTNA DUSP3 DUSP8 DYNLL2 DYNLRB1 ECHDC2 EDF1 EEF1G EFEMP1 EFHD2 EGR1 EHD1 EIF1 EIF2A EIF2B5 EIF2S3 EIF3H EIF3L EIF3M EIF4B EIF4G2 EIF4G3 EIF4H ELK1 ELOB ENO1 EPDR1 EPM2AIP1 EPRS1 EPS15 ERC2 ERLIN2 ERP29 ESD ETFB ETNPPL ETV1 ETV5 EXOSC7 EZR F3 FAAP100 FAM107A FAM107B FAM131A FAM133B FAM13B FAM241B FAM53C FAN1 FAU FBLN1 FBXW11 FBXW7 FEM1A FEM1B FEZ1 FEZ2 FGF12 FGF9 FGFR3 FHL1 FKBP1A FKBP3 FLNB FLOT1 FOXK1 FOXN2 FRYL FUBP3 GABARAPL1 GABRG2 GALNT9 GARRE1 GART GASK1B GATM GCA GDI1 GDPD1 GFAP GFOD1 GGA1 GJA1 GJC2 GLOD4 GLUD1 GMCL1 GNAQ GNG3 GNL3L GNPTG GOLGA7 GOLGA8B GOLM2 GPBP1 GPD1L GPM6B GPR162 GPR37L1 GPRC5C GRAMD2B GRIA2 GRIN2C GRM4 GRSF1 GSTO1 GTF2H5 GTF2IRD2B GTPBP6 H1-0 HABP4 HACD3 HAGH HARS2 HBA2 HBB HDDC2 HECTD1 HINFP HLTF HMGB2 HMGN2 HNRNPA0 HNRNPAB HNRNPC HNRNPDL HNRNPH1 HNRNPK HNRNPR HNRNPU HNRNPUL2 HSD17B12 HSP90AB1 HSP90B1 HSPA13 HSPA1B HSPB8 HTRA1 IDH3A IDH3B IFI27 IFI27L2 IFI6 IFIT1 IFITM2 IFITM3 IFNGR1 IL11RA IL6ST IMPACT INPP5F IP6K1 ISCU ITGAV ITM2C JAM2 KARS1 KAT2A KATNBL1 KAZN KCND2 KCNIP4 KCNMA1 KCNMB4 KCTD13 KCTD6 KDM2B KHDC4 KIAA0513 KIAA1549L KIF5A KIF5B KLF13 KLF2 KLHDC3 KLHL22 KLHL5 KPNB1 KRAS KRTCAP2 LAMP2 LANCL1 LARP1B LARP6 LCOR LDAF1 LEMD3 LIFR LIX1 LMO3 LMO4 LPAR1 LPP LRIG1 LRP3 LRRC37B LSM2 LZTFL1 MACROH2A2 MADD MAG MAGEE1 MAL MAOA MAP1A MAP1LC3A MAP2 MAP3K20 MAP4K4 MAP4K5 MARCKS MARCKSL1 MARF1 MBNL2 MCFD2 MED13 MFGE8 MGAT1 MGST2 MLH3 MOBP MPRIP MRGBP MRPS16 MRPS21 MRPS22 MRPS6 MSI1 MSRA MSX1 MT3 MTCL1 MTMR12 MTUS1 MX1 MXRA7 MYL6 MYT1 NADK2 NAP1L5 NAV2 NBPF14 NCALD NCKAP1 NCOA4 NDFIP2 NDN NDRG2 NDUFA12 NDUFB10 NDUFB5 NDUFS5 NDUFS7 NDUFV2 NENF NICN1 NKIRAS1 NLK NME1 NME4 NMNAT2 NMT2 NNAT NNT NOL6 NOL8 NOP53 NPC2 NPEPPS NPTN NR3C1 NRCAM NRSN1 NSA2 NUAK1 NUDC NUFIP2 NUMA1 NUPR1 ODF2 OGFOD1 OGT OPHN1 PABPC1L2B PACRGL PAFAH1B1 PAIP2 PALLD PALM PAMR1 PAQR6 PARP1 PAXBP1 PCBP2 PCDH9 PCMTD2 PDXP PDZD4 PEBP1 PELI2 PEX11B PFDN5 PFKFB3 PFN1 PHF1 PHF2 PHF20L1 PHGDH PKIB PKN2 PLCB1 PLOD2 PLP1 PLPP3 PLPPR5 PLS3 PMP22 PNMA1 PNMA3 POLB POLR2F PON2 PPCS PPM1A PPM1B PPM1G PPP1CC PPP1R3F PPP2CA PPP2CB PPP2R2C PPP6C PRCP PRDX1 PREPL PRICKLE1 PRKAA1 PRKACB PRKCA PRKCB PRMT2 PRPF8 PRXL2A PSAT1 PSIP1 PSMA6 PSMB1 PSMB6 PSMB7 PSMC1 PSMC3 PSMC5 PSMD14 PTBP3 PTEN PTGDS PTP4A2 PTPRF PURA RAB10 RAB21 RAB3IP RAB7A RABGAP1 RACK1 RAD21 RAD51C RANBP3L RAP2A RASGRP1 RASL11B RBM12B RBM39 RBMX RBP1 RBPJ RC3H2 RCBTB1 RELN RERE RETREG1 REXO2 RGCC RGS11 RGS5 RHOA RIMS3 RNASE1 RNF114 RNF19A RNFT2 RNMT RNPC3 RO60 ROMO1 RPE RPH3A RPL10A RPL12 RPL14 RPL18 RPL18A RPL23A RPL24 RPL3 RPL30 RPL31 RPL35 RPL36AL RPL39 RPL7L1 RPLP2 RPS15A RPS16 RPS19 RPS2 RPS20 RPS27 RPS3A RPS4X RPUSD4 RRAGA RRBP1 RRM1 RWDD1 RYR3 SACM1L SAR1B SASH1 SC5D SCAMP1 SCD SCRG1 SCRN1 SDCBP SDCCAG8 SDF2L1 SEC61G SEMA4D SEPHS1 SERINC1 SERINC3 SERPINA3 SEZ6 SF3A3 SF3B3 SFXN5 SGCE SGK1 SH3PXD2A SHMT2 SHPK SHTN1 SIAH1 SIPA1L2 SIRPA SKI SLC11A2 SLC12A2 SLC17A7 SLC18B1 SLC1A3 SLC20A2 SLC22A17 SLC2A3 SLC35A1 SLC35A5 SLC38A1 SLC44A1 SLC48A1 SLC6A1 SLC6A17 SLMAP SLTM SMAP2 SMG7 SMIM14 SNRNP200 SNRNP35 SNU13 SOD1 SOD2 SOX9 SPAG16 SPARC SPARCL1 SPCS1 SPIN1 SPINT2 SPOP SPSB3 SRF SRP14 SRP9 SRPRB SS18 SSU72 ST13 ST3GAL6 STMN4 SUGP2 SUMF2 SUMO2 SUZ12 SVOP SYNJ2BP SYPL1 SYT1 SYTL4 TACC1 TAF11 TAF13 TAF15 TAF1D TAF7 TAOK1 TCEA1 TCEAL2 TCEAL4 TDP1 TERF2IP TFDP1 TGOLN2 THOC1 THRA TIAM1 TJP1 TLE4 TLE5 TM2D1 TM4SF1 TMBIM4 TMED7 TMEM14A TMEM158 TMEM178A TMEM179B TMEM258 TMEM59 TMEM69 TMEM9B TMOD2 TMSB10 TMT1A TMX4 TOMM22 TP53INP2 TPD52L2 TPM2 TPR TRAK2 TRAPPC3 TRIM4 TRIM41 TRIP12 TSC1 TSC22D2 TSC22D3 TSEN34 TSPAN9 TSR2 TTYH1 TUBA1B TUBA4A TUBB2B TUBB4A U2SURP UBA1 UBA52 UBAP2L UBE2G2 UBE3A UBE4A UBP1 UBR4 UBXN4 UCHL1 UFC1 UGP2 UHMK1 UNC45A UNC5A UNC79 URGCP USF2 USP3 USP32 USP48 UTP6 VEGFB VPS13A VPS13B VPS29 VPS53 WDR13 WDR26 WDR6 WDR7 WFS1 XKR6 XRCC6 YARS1 YBX1 YWHAG YY1AP1 ZEB2 ZFP36L1 ZIC2 ZKSCAN8 ZMAT1 ZMAT2 ZMYM6 ZMYND11 ZNF207 ZNF223 ZNF226 ZNF266 ZNF337 ZNF473 ZNF483 ZNF540 ZNF577 ZNF789 ZNF830 ZNHIT3 ZRANB2 ZRSR2

Column: jad-68-jad181085-s003.xlsx-Supplementary_Table_3-Unnamed_7
Caption: brain region. The “AD-specific expression profile” for all four brain regions is provided in **Supplementary Table 3**  Supplementary Table 3  Click here for additional data file
Genes (426): AARS1 ACADVL ACSL3 ACTG1 ADGRG1 ADGRL3 AHNAK AKT3 ALDH6A1 ALDOA ANKRD12 ANKRD40 APLP1 APLP2 APP AQP4 ARF3 ARF4 ARGLU1 ARL6IP1 ARPC1A ARPP19 ATL1 ATMIN ATP1A1 ATP1A2 ATP1B2 ATP2A2 ATP2B1 ATP5F1B ATP5F1C ATP5MC1 ATP5MG ATP5PD ATP5PO ATP6V0A1 ATP6V0C ATP6V0D1 ATP6V0E1 ATP6V0E2 ATP6V1B2 ATP6V1E1 ATP6V1G2 B2M BAALC BEX1 BEX4 BLCAP BNIP3L BTBD3 BTG1 CA11 CAB39 CACNA1A CACNA2D1 CAMK2B CAMK2G CAMK2N1 CAMSAP2 CAP1 CAPNS1 CASC3 CBX5 CCND2 CCNI CDH2 CDK2AP1 CDK5R1 CEP170 CETN2 CHGB CHN1 CHPT1 CKB CLASP2 CLDND1 CLIP3 CLK1 CLTA CLTC CMC2 CNKSR2 CNN3 CNTN1 COX5A COX6B1 COX6C CPE CSDE1 CSNK2B CSRP1 CTNNB1 CUTA CXXC5 DAZAP2 DCTN2 DDX1 DDX24 DIRAS2 DKK3 DNER DNM1L DNM3 DST DTNA DYNLL1 DYNLL2 EFEMP1 EFR3A EFR3B EIF1 EIF4H EMC4 ENO2 ERC2 ETNPPL FAIM2 FAM171A1 FAM171B FDFT1 FEM1B FGF12 FKBP1A FXYD6 GABARAPL1 GABBR1 GABBR2 GABRB3 GABRG2 GALNT11 GAPDH GASK1B GATM GDI1 GFAP GHITM GJA1 GNAQ GNG3 GOLGA7 GOT2 GPM6A GPM6B GPR158 GRIN2A GSPT1 GUCY1B1 H1-0 H2AZ2 HAGH HIPK2 HIVEP2 HMGN2 HNRNPA2B1 HPCAL4 HSP90AA1 HSP90AB1 HSPA12A HSPH1 HYCC2 IDH3A IDS IFITM3 IPCEF1 ISCA1 ISCU ITGAV ITM2B KAT2B KCNJ10 KIAA1549L KIF1A KIF21A KIF5A KIF5B KIFAP3 KLC1 KLHDC3 KMT2C KMT2E KPNB1 LAMP2 LARP6 LDHA LIFR LONRF2 LRIG1 LSAMP LTAP1 MADD MAGED1 MAL MAP1A MAP2 MAP2K1 MAP4 MAPK3 MARCKSL1 MBP MDH2 MFSD6 MKRN1 MLLT11 MMD MOAP1 MORF4L1 MPRIP MRPL51 MRPS21 MT1E MT1F MT2A MTURN MYT1L NACC2 NAP1L1 NCALD NCAM1 NCAN NCDN NCKAP1 NDEL1 NDRG1 NDRG3 NDRG4 NDUFA12 NDUFB5 NDUFB9 NDUFS3 NDUFS5 NEFL NEFM NFIA NFIB NFKBIA NGRN NLK NMNAT2 NNAT NPTN NPTX1 NREP NRGN NRN1 NRSN1 NRXN2 NRXN3 NSF NUAK1 NUCLEOLIN OAZ1 OGFRL1 OGT OLFM1 PABPC1 PAFAH1B1 PAIP2 PALM PAQR6 PARK7 PCLO PCP4 PEG3 PEX11B PFKFB3 PFN2 PGK1 PIN1 PINK1 PIP4K2A PJA2 PLEKHB2 PLPP3 PMP2 PNISR PNRC2 POMP PON2 PPIA PPP1CB PPP1CC PPP2CB PPP2R2C PPP3CB PPT1 PRDX1 PRDX5 PRDX6 PREPL PRKACB PRKCZ PRNP PSMB6 PSMD1 PTGDS PTP4A2 PTPRF PTPRZ1 PURA QKI R3HDM2 RAB11FIP2 RAB2A RAB31 RAB6A RALGAPA1 RAP1GAP RC3H2 RCAN2 RERE RHBDD2 RHOQ RIMS3 ROCK2 RPH3A RPL15 RPL19 RPL29 RPL35A RPL39 RPL8 RPS14 RPS15A RPS18 RPS19 RPS25 RPS27A RTN1 RTN3 SAR1A SARAF SAT1 SCG3 SDHA SERINC1 SERINC3 SET SFPQ SH3GL2 SHTN1 SIPA1L1 SKA2 SLC12A5 SLC17A7 SLC1A3 SLC25A18 SLC25A4 SLC25A5 SLC6A17 SLIRP SNAP25 SNAP91 SNX27 SOD1 SORL1 SOX2 SPARC SPARCL1 SPCS1 SPIN1 SPIRE1 SPP1 SPTAN1 SRP9 SRRM2 STARD7 STMN2 STOM SUMO3 SYT1 SYT11 TAGLN3 TBCB TERF2IP THRA TIAM1 TMA7 TMEM130 TMEM144 TMEM178A TMEM47 TMEM59 TMOD2 TMSB4X TMX4 TOMM20 TPM3 TRIM2 TRIM8 TRIP12 TSC22D1 TSPAN7 TUBA1A TUBB TUBB2A TUBB2B TXNIP UBA1 UBA52 UBE2E2 UBE2K UBL5 UBP1 UBQLN1 UQCRFS1 USP7 VDAC3 VIM VPS13C VSNL1 VXN WAC WDR47 WDR7 WSB1 WSB2 XRCC5 XRCC6 YBX1 YWHAB YWHAG ZFP36L1 ZFP36L2 ZNF292 ZNF706 ZYG11B

Column: jad-68-jad181085-s003.xlsx-Supplementary_Table_3-Unnamed_13
Caption: brain region. The “AD-specific expression profile” for all four brain regions is provided in **Supplementary Table 3**  Supplementary Table 3  Click here for additional data file
Genes (991): AACS AAK1 ABHD17A ABHD17B ABI1 ACACA ACAT1 ACBD5 ACO2 ACOT7 ACSBG1 ACTG1 ACTN1 ACVR1B ADAP1 ADD1 ADGRB2 ADGRL1 ADI1 ADRB1 AGAP3 AGPAT1 AGPAT3 AIDA AIF1L AK1 AKAP1 AKTIP ALDH5A1 ALDOA ALDOC ALKBH5 AMPD2 AMZ2 ANAPC16 ANAPC5 ANGEL2 ANK2 ANKFY1 ANKRD11 ANKRD12 ANKRD17 ANKRD36B ANXA11 AP1M1 AP1S2 AP2A2 AP2S1 APC APMAP APOLD1 ARB2A ARFGEF2 ARFGEF3 ARHGAP1 ARHGAP26 ARHGAP35 ARHGEF6 ARID5B ARL6IP4 ARNT2 ARPC3 ARPC5 ARRB1 ASH1L ASPHD1 ASTN1 ATF6 ATG12 ATG3 ATP1B3 ATP5F1D ATP5MC2 ATP5MC3 ATP5PB ATP5PF ATP5PO ATP6V1H ATPAF1 B2M B3GAT2 BAIAP2 BASP1 BBIP1 BBLN BBX BEX4 BHLHE40 BLTP2 BMPR1B BOLA3 BORCS7 BPTF BRD2 BRD4 BSN BTBD6 BTG1 C11orf58 C15orf61 C1orf216 C1orf52 C21orf91 C2CD2 C5orf24 C6orf62 CACNA1A CACNA1B CALD1 CALN1 CAMK2G CAMLG CAMSAP2 CAPRIN1 CAPRIN2 CARNS1 CASC3 CASKIN1 CAST CBFA2T2 CBX1 CBX4 CCAR1 CCDC152 CCDC28A CCDC3 CCDC85B CCDC92 CCK CCNH CCNI CCP110 CCT3 CCT8 CD24 CD46 CD99L2 CDC16 CDC27 CDC42 CDC42BPA CDC42SE2 CDH2 CDK13 CDK14 CDK2AP1 CDK5R1 CDK5RAP3 CEBPB CEBPD CELF2 CELSR2 CEND1 CEP170B CETN2 CFL1 CFL2 CGNL1 CHCHD2 CHD4 CHD5 CHD9 CHERP CHL1 CHMP4B CHMP5 CHORDC1 CIPC CIRBP CKAP5 CKB CLASP1 CLCN7 CLDN10 CLDN11 CLDND1 CLIP3 CLIP4 CLK1 CLNS1A CLSTN1 CLTA CLTB CMBL CMIP CMTM4 CNDP1 CNDP2 CNOT2 CNP CNPY2 CNRIP1 CNST CNTN1 CNTN2 CNTN3 COA5 COL4A5 COL6A1 COPB1 COPS5 COPZ1 COQ9 COX5B COX6B1 COX6C COX7B CPEB4 CPLX2 CPNE2 CRACDL CREBRF CREG1 CRELD2 CRMP1 CRTAC1 CRTAP CRYM CSNK2B CTBP1 CTNND2 CTSB CTSF CTSH CUX1 CWC15 CWC27 CXADR CXXC1 DAAM1 DAD1 DAZAP1 DAZAP2 DBT DDIT4 DDOST DDX17 DDX5 DDX6 DEF8 DEGS1 DENND4B DENND5A DENR DHCR24 DIABLO DIP2B DLC1 DLGAP2 DNAJC1 DNER DNM3 DOCK10 DTX3 DUSP8 DUT DYNC1I2 DYNLL1 ECHDC1 ECHS1 EEF1D EFNB3 EFR3B EIF2AK1 EIF2AK2 EIF2S2 EIF3B EIF3D EIF3E EIF3F EIF3H EIF3I EIF3J EIF3K EIF4G2 EIF4H EIF5B ELAVL3 ELFN2 ELL2 ELOB ELP1 EMC2 EMC7 ENC1 ENO1 ENPP2 ENSA EPB41L1 EPC1 ERH ERICH3 ERMN EWSR1 EXOC1 EXOC5 EXOC7 EXOSC6 FAM131A FAM13A FAM161B FAM162A FAM168A FAM217B FASTK FAT3 FBXL17 FBXL3 FBXO33 FBXO41 FBXW12 FDFT1 FEZ1 FGFR1OP2 FIS1 FKBP5 FLRT3 FNIP2 FOXG1 FOXP1 FRMD5 FTH1 FTO FUS FXR1 FXYD6 GABARAP GABARAPL2 GABBR1 GABBR2 GABRA1 GABRA2 GAK GALC GALNT2 GAPDH GAS2L1 GAS6 GASK1B GDE1 GDI2 GFOD1 GGCT GJB6 GLG1 GLO1 GLRX2 GLTP GNAI1 GNAI3 GNAO1 GNAS GNG7 GOLGA7 GOLM1 GOSR1 GPM6B GPX3 GPX4 GRAMD1B GRHPR GRM5 GTF3C1 GUK1 H2AZ2 HACD3 HAGH HDAC11 HDGF HEY1 HHIP HIPK1 HLA-DPA1 HLTF HNRNPDL HNRNPL HNRNPR HNRNPU HNRNPUL2 HOPX HP1BP3 HPCAL1 HPF1 HS3ST4 HSD17B4 HSPA9 HSPH1 HTATSF1 HUWE1 ID2 IDS IFITM1 IFNGR2 IFT20 IFT25 IGIP IK IL17D IMPDH2 INPP1 IPCEF1 IPO13 IRAG1 IRF2BP2 ITGB5 ITM2B ITPK1 ITPKB ITSN1 JPH3 JPH4 JUND KANSL1 KANSL3 KAT6B KATNAL1 KBTBD11 KCNC1 KCND3 KCNQ2 KCNS1 KCTD12 KDELR1 KHDC4 KHDRBS1 KHDRBS3 KHSRP KIAA0513 KIAA1549L KIDINS220 KIF1A KIF1B KIF3C KIFC2 KLC1 KLHL2 KMT2E KMT5B KNDC1 KPNA5 KPNB1 KSR1 LAMP1 LANCL2 LEPROT LGALS1 LGI1 LINGO1 LIPA LMBRD1 LMTK2 LNPEP LNX1 LPCAT4 LRATD1 LRRC37A2 LRRC8B LRRN3 LSAMP LSM11 LSM4 LUC7L LUC7L3 LYSMD2 LZTS3 MACROH2A1 MAGEH1 MAGT1 MAP1A MAP1B MAP1LC3B MAP2K2 MAP3K2 MAPK1IP1L MAPK8IP3 MAPRE1 MARF1 MAST3 MAST4 MAX MBD3 MBD4 MBNL1 MBNL2 MCF2L MDH1 ME2 MED13 METTL9 MFF MGST1 MIB1 MICOS13 MIF MIMS2 MKNK2 MLH1 MLLT1 MLLT11 MLLT6 MNT MPHOSPH6 MRPL18 MRPL33 MRPL57 MRPS6 MSMO1 MSRB2 MT-ND2 MT1H MT1HL1 MTMR12 MTRR MTUS1 MYBPC1 MYL6 MYO9A MYRF N4BP1 N4BP2L2 NAA20 NAA60 NALF1 NAPB NAV3 NBR1 NCDN NCKIPSD NCOA1 NCOA4 NDFIP2 NDN NDUFA10 NDUFA2 NDUFA3 NDUFB4 NDUFS5 NEDD8 NEMF NFIC NHP2 NICOL1 NIPSNAP2 NLN NOP58 NPAS3 NPTX1 NR2C2 NR3C2 NRN1 NRSN1 NRXN1 NSA2 NSD3 NUCKS1 NUFIP2 NUMBL ODC1 OGT OLIG1 OMG ORAI2 ORMDL1 OSBPL6 OSBPL9 PAAF1 PACSIN2 PADI2 PAIP1 PAPOLA PAPSS1 PARK7 PARP1 PBX1 PCBP2 PCDH9 PCGF5 PCNT PCSK1 PCSK1N PDCD10 PDE4A PDE4B PDE4DIP PDP1 PDPK1 PDZD11 PFDN2 PFKP PGAP4 PGF PHF1 PHIP PHPT1 PHYHIPL PI4KA PI4KB PICALM PIK3R1 PIK3R2 PINK1 PITRM1 PLA2G12A PLEKHA2 PLEKHA3 PLP1 PLPBP PLPP1 PMP22 PNISR PNMA8B PNRC2 POGK POLR2G POLR2I POLR2L POMP PPDPF PPIB PPIG PPM1B PPP1R11 PPP1R16B PRCP PRDM2 PRDX1 PRKAR2B PRKCA PRNP PRR11 PRR18 PRUNE2 PRXL2B PSD3 PSIP1 PSMG2 PTGES3 PTMA PTOV1 PTPRA PTPRF PTPRN2 PUF60 PUM2 PURA PURB PURG QDPR QNG1 R3HDM2 R3HDM4 RAB11FIP2 RAB13 RAB30 RAB3A RAB8B RABAC1 RAC1 RAI1 RALGAPA1 RALGAPB RALGDS RAP1GAP RAP2A RAPGEF2 RAPGEF4 RASA2 RASAL2 RASEF RASGEF1A RASSF2 RBFOX3 RBM17 RBM25 RC3H2 RCOR3 RECK REPIN1 REPS2 RERE RETREG3 REV1 RFC5 RFX4 RHEB RHOA RHOQ RICTOR RIMS2 RIMS3 RING1 RIOK3 RIPOR1 RLIG1 RNF10 RNF13 RNF141 RNF157 RNF19A RNF34 RNF6 RNPS1 ROGDI RPL14 RPL15 RPL18 RPL19 RPL23A RPL3 RPL31 RPL34 RPL35 RPL36AL RPL7 RPL8 RPL9 RPLP0 RPLP1 RPN2 RPS14 RPS2 RPS23 RPS25 RPS27A RPS3 RPS4X RPS5 RPS6KA5 RSF1 RSRP1 RTL8C RUBCN RUSC1 RUSC2 RYBP SAFB2 SAMD4A SAP18 SCAF11 SCARB2 SCD5 SCG3 SCN1A SCN3A SCN4B SCRG1 SCRN1 SDHC SEC24B SEC31A SEC62 SELENOP SELENOT SEMA4C SERBP1 SERINC5 SERP2 SESN1 SESTD1 SF3B2 SF3B5 SGCB SGSM2 SH3BGRL SH3PXD2A SHANK2 SHANK3 SIN3B SIPA1L1 SIRT2 SLC12A6 SLC25A12 SLC25A16 SLC25A5 SLC35E1 SLC39A6 SLC44A1 SLC66A2 SLC6A1 SMAD5 SMAD9 SMAP1 SMARCC2 SMCR8 SMIM13 SMYD2 SNPH SNRPD2 SNRPE SOCS7 SOD1 SORT1 SOWAHA SOX10 SOX9 SPARCL1 SPATS2L SPCS1 SPG21 SPOCK1 SPOCK3 SPOP SPP1 SPPL3 SPSB3 SPTLC1 SRP72 SRP9 SRRM1 SRRT SRSF4 SRSF6 SRSF8 SSBP3 SSR1 SSR4 SSU72 STAU1 STK4 STMN4 STRBP STX1A STX1B SUCLG1 SULF2 SULT4A1 SUMO2 SURF4 SVIP SYNJ2 SYNM SYT11 SYT4 TAF6 TAF7 TAFA5 TALDO1 TANC2 TAOK3 TARDBP TASOR TBCB TCEAL9 TCF4 TECR TENT4B TEX2 TF TFG THAP12 THRB TIMMDC1 TJAP1 TJP2 TKT TMCO1 TMED10 TMED4 TMEM126B TMEM132B TMEM144 TMEM151B TMEM158 TMEM178B TMEM181 TMEM205 TMEM245 TMEM41B TMEM59 TMSB4X TMTC1 TMX2 TNK2 TNPO1 TNPO2 TNRC6B TNS3 TOMM5 TOP1 TPPP TPR TPRG1L TRA2A TRAK1 TRAK2 TRAPPC4 TRIM37 TRIM44 TRIP12 TRMT5 TRPS1 TSC1 TSC22D2 TSG101 TSN TSPAN3 TSPAN31 TTC14 TTC17 TTC7B TTLL7 TUB TUBA1A TUBA1B TUBA1C TUBB4A TUBB4B TUFM TXN TXNRD1 TYRO3 U2AF1 U2AF2 UBA1 UBA52 UBC UBE2E1 UBE2I UBE2QL1 UBE2Z UBE4B UBL5 UBQLN2 UBXN2A UBXN4 UFC1 UNC13A UNC50 UNC5A UQCRB UROS USO1 USP16 USP25 USP31 USP34 USP7 VAPA VAPB VBP1 VMA21 VOPP1 VPS28 VPS37C VPS50 VTI1B WAC WASF2 WBP11 WDR6 WDR83OS WDTC1 WIPF2 WIPF3 WTAP WWP1 XPO1 YBX3 YY1 ZBED5 ZBTB16 ZBTB33 ZBTB38 ZBTB44 ZBTB7A ZC3H13 ZCCHC17 ZEB2 ZER1 ZFP36 ZFP36L1 ZFR ZMAT2 ZMIZ1 ZMIZ2 ZMYND11 ZMYND8 ZNF148 ZNF24 ZNF281 ZNF302 ZNF365 ZNF397 ZNF410 ZNF451 ZNF512 ZNF638 ZNF652 ZNF706 ZNF791 ZSWIM8
